Source: Rummagene, which extracts columns of genes from supplementary tables. Genes are given as human symbols even where the study used another organism, and not in the table's order.

Genes (1490): PLOD3, SANBR, SCAMP5, GATM, ZFYVE21, ACRBP, OAS1, TPH1, NRCAM, SPN, ORC6, SCYL1, TBC1D17, TUBB3, CTTNBP2NL, LRCH4, ULK2, AGBL2, TESC, MAP2K2, TIPARP, TMEM169, CAMK2N1, NCAPG2, TMEM163, CHMP6, KCNN3, ARL10, TMCC2, GLE1, UPP1, B4GALT5, CTBP1, FOXP4, CLDN15, B3GALT6, ATRNL1, MAPRE3, ZNF398, TMEM170B, FAM221A, IFT46, UCK1, IKZF4, ABCB4, CSRNP1, MAP3K11, NAGA, PRKAB1, ZNF175, PCDHGA10, FIZ1, MAP1S, FPGS, SCX, ZNF415, TNPO2, IRAK3, EMG1, CCDC124, PCYOX1L, ARHGEF10, ZFP37, NPHP4, RCE1, SREBF1, BBS12, LRRIQ3, MINDY1, ESAM, MCRIP2, SEC24A, LRRC25, CYB561D1, PLA2G4C, RNF144B, NFE2L3, DTX2, HES6, ZXDB, CD300A, CHRM5, ANKRD23, NBPF26, ZNF616, PPM1F, GZMB, PLPP5, GAA, TP63, USB1, DECR2, ABHD5, RPP25L, SLC12A8, TEX261, SESN1, EMP3, GFUS, SERPINF1, CLCN5, DOK7, HMGXB3, DNAJC4, ZNF865, DNASE1L3, FAM194C, MAGEH1, SCYL3, IFIT3, RRAGD, PLEC, ZSWIM5, PHPT1, LRWD1, TMEM121, MMAB, PLPP6, TMEM184C, NDUFB7, HERC5, RAB3C, AMMECR1L, SNX27, CCDC9, SLC51A, ZNF608, ZYG11A, ZNF425, NCAPD3, KLF4, MECR, ARHGAP22, PAX8, SQSTM1, IGSF22, PGAM5, INO80E, MPND, ITPKC, FBXL19, WASF3, JAK3, RNF166, EPB41L2, TIGD2, TUBGCP4, PIK3R2, BTLA, NAV1, ING1, ACTR5, CSNK1G2, ZNF592, GABPB2, DST, STK32C, DRAM1, UPP2, STRN4, FGR, BTNL9, GARNL3, KCNMA1, ERAL1, DENND2A, CTSW, KDM5D, C1orf35, TMEM259, CLPTM1L, PPP1R2C, ZNF880, IPO4, MCF2L, MROH8, CCDC102B, RMDN2, TBCC, CORO1B, TST, SGSM2, NUF2, KIF15, MEN1, CCDC57, POLQ, MYO1C, SCRIB, FHOD1, NABP2, TNFRSF10D, AOAH, ALG10B, SOBP, ZNF584, CENPL, TTLL12, PTP4A3, DSP, RBPMS, SHOC1, ZC3H12B, CENPQ, PEG10, ZNF333, TFE3, TFCP2L1, PXMP4, FGF2, CTNNA3, MIDN, ATP6V1G2, SPATA7, NTPCR, PHEX, HOPX, CCL4L2, APEX2, ETFBKMT, SLFN5, MYRIP, MCM6, ZNF711, FLNA, GAS2, GPR55, AGAP4, TIMP2, NOCT, ZNF879, ZNF623, PDZD2, RBM38, ODAD3, ARRDC1, MGAT3, OBSCN, MAF, GLI1, PI4K2A, HAVCR2, RRP9, TNNC2, CD200R1, GALNS, H4C8, USP44, ZNF519, TLNRD1, SPPL2B, SHCBP1, H2BC18, HFE, SIPA1, ZNRD2, KLRK1, ARGLU1, PJVK, PRF1, RGL4, USP51, PINX1, SPNS1, CLEC4A, CCDC157, METTL13, GNG3, MAD2L1, BIN1, ARMH1, HSD17B1, THAP8, ACTR3B, ZSCAN9, TUBD1, EHHADH, CPTP, SH3TC1, ROBO1, ACADS, MS4A6E, CST3, ZNF595, MXD3, H2BC12, FAAP20, GPER1, DNAH10, XYLT2, BCL2L2, NUDT8, C16orf46, KLHL23, MAFG, BICDL1, TG, RGS12, NDUFA11, SLC16A11, FBXO16, C2orf42, RPS6KA6, ELAPOR1, C19orf73, NIBAN1, SLC26A11, MFAP5, HLA-G, CCDC28B, APOBEC3D, CENPW, PABIR1, PRR7, RTP4, CLCF1, METTL26, TRPV2, FDXR, STARD9, EXOSC3, PACS2, CD151, NICOL1, PKD1, ITM2A, SLCO4C1, TXK, CCDC39, GPR146, INPP5F, COL9A3, ACBD4, SPATC1L, DUSP18, SLC75A1, LY6G5B, RAVER2, BFSP2, HSPA1B, STX3, DFFB, FUOM, BIVM, C5, ZNF222, SUN2, ADAP1, NIPAL4, ST3GAL1, RNPEPL1, USP30, NOL6, TMUB1, TPST1, CIAO3, MTCL3, ZCCHC3, RPE, ZSCAN32, SLC25A1, SPRYD4, C3orf18, PLGLB2, ALS2, MAL, SCD, TNFAIP3, ILDR1, SRM, SUSD5, ATP6V1C2, SRPRB, KDM5B, PLXNA3, EMC1, WDR18, BATF3, SAMD4A, ODAPH, NPIPB2, STRADB, H3C6, ZNF367, ZNF239, TGFBR3, HARS2, ERMN, RHOT2, ZNF284, HLA-DOA, UTS2, FAM241A, CHAC2, MYO6, ZBTB17, JAKMIP2, LEKR1, TCL1A, YBEY, GPX4, SIVA1, DUSP8, MT1E, ST7, POLR1G, TTLL11, MFSD6, TMEM238, CCR6, CPT1A, ATP8A2, EML3, ZNF579, NETO1, ARHGAP21, BCL7A, PRKCZ, TLR8, TGM2, RDH10, FCER1G, EIF1AY, EPHB1, ZNF597, ITGAV, SLX9, NBPF1, CHST14, TYMP, SIRAL2, SELL, MYH11, PTPRM, RPS4Y1, SLC1A4, PCYT2, DVL1, USP54, TIMM10, ACTA2, ZNF57, EFHD2, PRKCA, EHD4, LAMA5, TYROBP, PDCD1LG2, IQCE, OAS3, HEBP2, MPG, PET117, ADO, SLC29A3, NACC2, ZNF619, NRARP, PRXL2A, LRRC27, IMPA2, AMACR, TBX19, HS6ST1, PTPRB, F8A3, RIMKLB, IMPG2, P2RX4, ALG1L2, ANKLE1, ELMOD3, DENND6B, LIME1, NOXA1, E2F1, SLC35E4, TIPE2, UBXN11, ADPRM, MBLAC1, ANKH, SFXN4, CD3G, SYCE1L, CAPS, POMT1, KMO, NUDT19, GPR34, TBCEL, CCL3L1, PLD6, FBXL13, PLD4, SGTA, DHRS7B, PSMG1, TMEM232, NT5C, CMTM1, TPM2, AKAP8L, TPTE, CFAP418, DGKG, ZNF169, DENND2D, ATP6V1E2, ZNF200, STAG3, SLC41A3, WNT2B, ZNF555, ZNF778, C1orf159, POMC, RNF122, MLF1, LILRA4, USP21, RAB13, NAT1, TYK2, SELENOM, NT5E, CRAT, AVPI1, NXPH4, BAD, ZFY, CARD6, GCHFR, BTBD2, ZNF749, SYCP3, FBXO2, FMC1, PLCD1, TP53I3, KATNAL1, CD38, POLR2J, NDOR1, XXYLT1, MUC4, TNFRSF19, NFIX, CABYR, DIP2C, ZNF483, MRPL32, PLEKHB1, OPRL1, CD180, HPS6, KLF13, SLC35A2, ANKUB1, APOL1, C21orf91, GINS1, ZNF486, LSM7, ZER1, GATD3, PARP10, LAIR1, IKZF2, LTBP4, CFAP96, THAP7, IL4R, L2HGDH, RBPMS2, CD22, ZNF836, MAN2C1, ZNF613, CUBN, RXRB, RAD51AP1, DNAJC17, TNFRSF17, LYSET, RHEBL1, KLHDC9, PPP1R14A, MBD6, ISG15, GAMT, THBS4, ZBTB32, PIGG, TOR4A, CERS6, RBM47, ULK3, DNAAF4, ZFYVE28, QDPR, TBC1D2, PANK4, TPX2, ITGB3, FAM209A, OCEL1, MBD3, DNAJC18, ZNF574, LGALS1, SIRAL1, BCL11B, MYCBP, RFC3, C2CD2, TMEM25, MAPK8IP3, CREB3L4, SLCO3A1, GTF2IRD2B, GTF2H4, DDX3Y, SLC25A29, GRK4, CCL4, DAB2, DLGAP1, FZD6, ZNF777, MAPKAPK3, UBALD1, REPIN1, UBE2QL1, SGSH, MAFK, ZBTB7B, TMEM71, DONSON, RPL18, RLN2, EML2, TAFA1, IFIT1, VPS37C, ATP5F1D, RAD51D, C2orf92, TMEM63C, CAMKK1, ZNF526, PPP1R3B, STING1, SHISAL2A, HIC2, MVK, ANKDD1A, C3orf62, SIGIRR, PDGFA, KLK1, UTY, RABL6, IER3, SMAD7, MLLT1, EAF2, MVB12A, IL7, GRID2IP, SPAG4, LYAR, HOXA10, PTGS1, MAGI1, PIGV, MED20, WDR5B, REXO1, MACROD2, PWWP2B, DDX56, ATF5, H2BC21, BMP8B, HLA-DQB2, SUV39H2, AICDA, CREB5, PRR5, DHRS9, GYS1, RABAC1, ARHGAP10, SETD1A, PRICKLE2, SYS1, ZNF30, BYSL, HSPA14, LARGE1, NOXRED1, P2RX7, MED22, PHGDH, H2AC20, TEX14, MRPL54, RPA1, TPMT, ZNF300, GGACT, MEF2B, MYH10, IL21R, SNN, MMP11, MARCKS, CASTOR2, DCPH1, GPR150, CSTB, RALGDS, GK, FCN1, ZFAND2A, GZMA, NME6, SH2B2, DNAAF9, STX11, ALOX5AP, TKFC, AGAP9, H3-7, NSMF, NCAPH2, ZNF565, HBA2, OVGP1, LILRB2, H2AC11, ZNF445, HBB, TTC13, MILR1, POLD2, AMN, ATOSB, ZNF804A, ETV7, R3HCC1, HDGFL2, LRRC14, TRIM7, SCN2A, S100A9, FUT7, CIC, FAM174C, TRMT61A, DNAL4, ELK1, B4GALT3, ZNF589, KLHL26, EME2, C8orf58, B3GALT9, ARFRP1, TNFSF9, NUGGC, KCTD3, FNDC5, ERF, COQ3, MAD2L2, PQBP1, TICAM1, CLMN, CCDC61, RMI1, SBF1, DLG3, ZNF683, VPS45, NUMBL, GATD1, CD200, CCL28, CLNK, CPNE8, PYROXD2, AGPAT4, TTC39B, ADARB2, CADPS, TESK1, ACCS, IZUMO4, SHISA8, TTI2, C3orf52, CDV3, ZFPM1, CLCN4, IGFLR1, TIGD1, ALDH1B1, SYN3, SPATA33, HMGB3, ZNF74, DUSP14, H1-4, RNF126, CTPS1, SLC26A3, TSPAN3, TRIP10, DEXI, ARMCX2, EMC9, KLRG1, PEMT, ZNF670, RBM44, TSPAN32, TGFB1, YAE1, ZNG1F, PROX1, ABCA1, CHEK1, PIAS4, PRELID3A, ZNF280B, RNASE4, GATA3, MFAP1, FXYD1, SPATA13, NCKIPSD, TMEM150A, ANTKMT, TCEAL3, FAM222A, ZNHIT2, RNF144A, CDIP1, TCP11L1, ABHD16A, MLST8, CASP3, WDR77, YIPF5, JAM2, FXR2, ZSCAN5A, IMPDH1, SUOX, FANCE, NTHL1, NEXMIF, ZNF318, RPL18A, CCDC85B, UNC93B1, LPAR6, TMEM94, FOXO3B, WSB2, GALNT4, SFXN5, CACNB2, GCNT1, LEF1, GADD45B, MRPL12, HSBP1L1, ZHX3, FAM234B, CAB39L, ARMC5, CLVS1, EBI3, C21orf58, TPTE2, BTG2, THEMIS, PGLS, HMMR, FBXW5, MEPCE, ITM2C, DHFR2, FERMT3, MVD, GPR135, KLC4, CRTC2, CLEC2D, GAS7, ZNF516, SCAND1, FANCG, SAP30L, CHD3, NREP, ZNF202, JUNB, MAP1B, NEK5, FKBP8, IL2RB, GTPBP3, GALNTL6, ZBED8L, ARRDC5, BEST1, TSPOAP1, ATXN7L3, CYB5R3, NEURL4, ZIK1, FAM219A, YIPF2, NAPRT, TACR1, SORBS2, CD247, CDCA4, CPEB4, DCUN1D2, IFT140, JRK, POGLUT3, AMT, OSTN, ZNF234, TTC22, DPH1, EOLA2, GPR137C, PRELID2, IQGAP2, MMP24, SPATA17, MIF, DGKZ, SLFN13, PGGHG, TMEM216, PHACTR1, HS1BP3, MME, CBX4, ABO, FCGR3A, PTPRG, TOE1, AP3M2, BEX3, FAM177B, ZBTB16, FICD, SS18L1, KCTD17, GPRASP1, H1-10, CCL3, GDPGP1, GOLGA8N, TRABD, RBM15, MID1IP1, ELP6, JOSD2, LYPD2, SGPP2, IQCN, NHEJ1, LONP1, SGCA, ZNF646, PPIL1, ALKBH6, UACA, CA8, ZNF440, SPAG16, SEPTIN1, DYNC2I2, TRPM2, LYPD6B, NLGN4Y, ATAD3B, CDK5, MS4A14, SLC26A5, NFIA, CTU1, TP53I13, NACC1, FNTB, PINK1, HECTD2, CD99L2, HARBI1, ZKSCAN4, LANCL2, BAG3, STARD5, VCAN, TECPR2, IL11RA, NCOR2, GABARAPL1, MFSD12, CLN6, TRIM62, LRRC61, IL32, ERAP2, ZNF446, NAPSA, CCDC88B, ABHD17A, GALK1, OR2T10, SLC39A13, ITGAL, RHBDL1, FZR1, IGHMBP2, SACK1D, SPINK2, AQP3, GTPBP6, C10orf95, MZT2B, FSHR, KLF16, NBPF3, LRIG1, FGFR1, N4BP3, CXCL16, CDKN2C, IFITM3, CRELD1, EDC4, TDRD15, ACVR1, TNFRSF25, RAPGEF5, RHOBTB3, C8orf33, CALHM6, ZNF783, NDUFS7, C12orf57, GZMM, TSPAN2, TAS2R14, IFT38, SLC24A2, MSRB2, B3GAT2, KLRD1, POLR2E, E4F1, AIP, KCNA3, GSDMD, LSS, DVL3, NET1, HOMER3, THYN1, FRMD3, GEM, CLCN7, TMEM191C, RAD51C, YBX3, SLC25A20, SLC25A45, SPATA24, PPP1R3G, SSX2IP, TAPBPL, ENTREP3, AP5B1, RHOC, MICU3, ROR1, KLRB1, ZSCAN20, COCH, FBXO25, CR1L, DDRGK1, FGD4, POLR2I, SLC9C1, ZNF582, LCMT2, CD5, PPARG, SLC67A1, ALG12, IGF2BP3, SCGB2B2, CATSPER2, CCDC106, SPON2, PLAGL2, ZNF641, RAD9B, JRKL, MS4A7, MAP3K6, TRIM69, CHRNA1, MTLN, ELMO2, PKD2, EVI5L, YIF1A, RGS13, LRRN1, SCN3A, MYOM2, TBC1D8B, CIB1, CIB2, ABTB2, ZNF184, HOXC4, IL3RA, RPS6KB2, KDM4D, GNGT2, CEP112, BUB1B, LYZ, ZNF525, TMEM177, PPM1N, FBP1, FAAP100, MICOS13, WRAP73, ST14, SYNGAP1, UPF1, SPI1, FAM174B, ENTPD7, SLC35D2, BBLN, BTD, ATG9A, ZNF785, NMNAT1, NTMT1, CNTNAP2, MYL5, TRAPPC5, ANKDD1B, ARFGAP1, GPS1, MIIP, SLC48A1, WIZ, AKAP5, ZNF570, GZMK, TMEM35B, NEK10, ABCB1, LIMD2, CFAP20DC, ZNF414, ZNF580, TMEM191B, SMKR1, ZNF598, PAIP2B, CD226, GLI4, LRRC56, ABLIM2, SYT17, JMJD4, C1orf216, SOX4, KBTBD3, MIX23, TRIB1, PNP, CHEK2, ZNF665, FKBP7, CDK16, GBP4, SLC39A3, STYXL1, DOCK5, HDAC10, LLGL2, GPSM2, CTBP2, RBMS2, SKAP1, CD72, CRYBG3, CHODL, CHN1, MDGA1, RGS7, POU5F2, ZNF677, EIF4E3, PIP5K1C, ZNF771, ZNF724, CHRNB1, MRPS18C, IL6ST, ZNF296, RGPD5, RGCC, TMEM101, CAMK2D, AP5S1, DHX58, PFKP, C11orf68, IL18BP, POLH, EEF1AKMT1, CFAP54, GPKOW, IL19, HAGHL, DMGDH, SLC9A1, ANGPTL5, FAM171A2, NOP10, GDF11, ZDHHC8, FBXO5, GEMIN4, TSNARE1, NAB1, FANCA, ATAD3C, STPG2, ZFP3, SPSB3, CYB5D1, MINPP1, CFAP299, MRPL28, SCRN3, H3C11, THEM6, KANSL1L, IRAK2, NYAP2, ZGPAT, PSEN2, COA4, CEP89, SIGLEC14, PPRC1, RNFT2, MZT2A, IFFO1, GDPD1, DDA1, PPP1R9A, LRRC39, ZNF117, SLC16A6, ALKBH7, CPM, FAM50B, MPV17L2, EARS2, TMCO6, USP9Y, PIGM, ABHD15, SH3GLB2, PLCE1, TWSG1, IGFBP4, PGBD4, NAPB, KNSTRN, CUL7, BCAS1, LANCL3, ZNF607, ADARB1, C7orf25, NUDT16, BCDIN3D, PPP1R9B, ZNF232, ERBB2, PIM1, C1RL, MADD, KIAA1586, CHAD, DIABLO, KLHDC7B, TMEM255B, CSF3R, FRAT1, NDUFAF1, H3C10, ZSCAN12, MPP1, BGLAP, POLE2, ABCA6, ASNS, FBXL8, CEP76, GPM6A, FA2H, ZNF19, STARD10, TESPA1, C2CD2L, SYNM, PRMT6, PKD2L2, ZNF572, ARL6IP4, MRPS34, GFOD2, FAHD1, H4C4, NCALD, SLC66A1, ELL3, HOXB4, LAIR2, PIEZO1, PRR5L, PPDPF, NOMO2, SLC16A10, TRAF1, METRN, PMAIP1, GCSAM, ATP13A1, SLC15A2, AEN, AKAP6, IFT43, KEAP1, TAL2, PPP1CA, TMEM160, MLANA, RGS1, ZBTB7A, MAST4, NPIPB5, METTL22, ZNF696, RPL28, CENPB, REX1BD, IFT52, QNG1, SAMD3, CHIT1, MRPL35, SFXN3, MFGE8, SLC35F1, MAP7, GPRIN3, SERHL2, RPP25, NME3, MED16, RHBDD3, CCDC200, PCSK6, SLC25A30, NPEPL1, DEDD, TPGS1, RIPOR3, ZBED2, AACS, CCNF, CCNB1, SCML2, LMO2, CA11, FASTKD3, SEC23IP, PTPRN2, MYADM, INTS1, CIMAP1B, DMXL2, MAF1, P2RY14, DNAJC5, COPE, BBS1, TOM1L1, MAST2, ATL1, INPP1, EREG, GIMAP7, AMOT, S100Z, TTLL4, ACSF3, MRPL23, CYBA, S100A13, BLOC1S3, FADD, L1TD1, RAB9A, DPP7, ZNF417, RAP2A, RGPD8, CRIP2, MYBL2, LRGUK, IL15RA, S100A8, LTBP3, PIGW, C1orf21, STPG1, RPUSD1, ATPAF2, TREML2, P2RY13, TMEM184B, ARL4D, ASB2, MAP1LC3A, RSPH14, SLC4A8, LMO7, RCBTB2, TRIM2, PIGZ, RPS6KL1, BCAT2, TNNI2, HLA-DQA2, NEXN, ARHGDIA, LOC102723407, TMEM115, CLEC2B, C1orf162, ARL14, MAP10, TREM1, FAM229B, PIPOX, TRIM3, DLL1, SPDYE3, NAA60, ENPP5, MSC, TSPAN13
Column: trd-2026-0085-Supplementary-Table-S1.xlsx-Memory_B_cells-gene

Genes (1778): AXIN2, ADAP2, PYGO2, PITPNM1, ZNF584, NACC1, PLPP3, SH3D19, EIF5A2, ZNF25, SPA17, ZDHHC23, CDK7, FRMD8, LIX1L, KLHL29, ZFP69, DRC8, SLC16A6, TBXA2R, SAXO2, ZNF404, IL7, FERMT3, THAP2, DIRAS1, LMNTD2, PBLD, ABITRAM, OR2T10, GPR146, KHDRBS2, GRIPAP1, FIZ1, JUNB, TMEM182, ADISSP, SOBP, PPM1L, FLYWCH1, BRIP1, ZNRF3, BBS1, CHMP6, CA11, PGM2, RBM38, P4HTM, BAG2, IFITM3, CACFD1, ZSWIM5, FAM184B, ANO10, KCTD17, PLAGL2, ABCA7, MYBPC2, CTNNAL1, ICMT, IZUMO4, FXYD1, SPAG8, MED22, ASF1A, GRAMD2B, CMTM1, TRABD, ADO, JHY, SDR42E2, HAGHL, GAMT, RBP7, CADM3, PLD4, SLC27A1, CENPB, FZD3, SLC35A1, PAQR3, CRTC2, DHCR7, SLC35F1, TICAM2, ZNF414, FIRRM, ODAD3, S100A13, FBXO45, DGAT1, CLSPN, AARS1, C5AR1, TCIRG1, ABCG1, LY96, AAK1, SLC25A43, UNKL, ANKRD6, TMEM273, DYNC2LI1, SYNGR1, GIMAP4, AGAP4, RIC8A, ZNF225, SLC25A11, LYSET, HSD17B1, PRMT2IP, CEP70, KCNG1, KIF5C, C2orf15, AP3D1, PUS3, AP5S1, STIMATE, KCTD6, FURIN, LENG1, C3orf62, EXO5, COA3, TMEM238, KDM8, CORO1B, ABCA1, DHRS7B, MME, POLR2J, IDE, MYO7B, IFIT1, TENM4, CUL7, PWWP2B, MRPL12, ZNF208, STRIP1, TIMP1, BLMH, ARMCX4, C21orf58, APBB2, MAML3, KCTD5, PITRM1, ERMN, ARMH1, ZNF823, ZNF213, RFX2, LPAR5, RPL18, CTNS, POMC, H4C1, SCIMP, NDUFA13, NEK11, MTA3, MAP2K2, SLC16A4, GPN1, HDGFL2, MVB12A, RNASE6, SLC2A14, AGBL5, PGLS, MCU, ACTR3C, WASF1, TMEM129, CIC, SLC16A13, ATP6V1C2, RGS16, PLD6, DMGDH, SOX6, KLF13, RNLS, ESAM, INTS5, ATN1, GLYATL1, DCBLD2, PLEKHO2, UBA7, ZNF248, RAMAC, ZNF296, MORC2, NFIC, DDX3Y, CEP89, MXD3, KLF8, TMEM120A, TAGLN, PLK4, PIP4K2C, CCDC121, CCDC167, MPST, HOXC4, PHPT1, TMEM214, SLC15A3, TSSC4, ATXN7L2, RUFY4, CANT1, MSR1, KCNN4, GLI4, PAAF1, MED20, CCSAP, IMPACT, TRIM68, TBXAS1, SLC26A3, KLHL11, ITPKC, CABP4, DPPA4, DDX56, SERPINE2, SLC75A1, TNFSF12, YIF1A, CHTF8, RUNX2, TGFB3, EEF2K, UGT8, DDIAS, ABTB3, DLG3, GATM, ZNF180, DNAJC4, HAPLN3, SAP25, GALNT8, RGS3, ALDOC, BEX2, TNIK, PSD4, MEGF6, ITGA10, DUSP14, TEX9, UBE2T, LTBP4, PIERCE2, GZMM, FPGS, LIN9, MED12L, THSD7A, TAFA1, SLC25A19, MRPL28, CFAP100, APAF1, FCRL5, ABHD16A, SLC2A6, HEG1, KLHL22, PSMA8, ZBTB38, FBXW5, DNHD1, ZNF419, FGFBP3, TPMT, LZTR1, ALG12, ARL3, PRMT1, RTEL1, GABRR2, S100A9, WDR13, SEC31B, RRBP1, RNF212, FAM217A, GALK2, SEMA7A, RSAD1, DHX34, MFSD12, SMN1, TMEM191C, C8orf58, SLC26A5, STK25, SLC6A16, CCDC85B, ACSL5, GSTM2, CACNA2D4, MTARC2, HOOK1, HSDL2, CD247, TMC6, ADARB2, PI4K2A, PDCD2L, ISOC1, PDE6G, CD3G, VPS26B, SPATA20, SLC23A3, ZDHHC19, ADHFE1, MLF1, LRRC34, STARD9, SLC23A1, ZDHHC14, STRADB, WDR83, H1-5, YBEY, KYAT1, PRICKLE1, ANKRD50, AGPAT2, RAB9A, IGFLR1, ZC2HC1B, GPS1, FAM209A, PPDPF, SPSB1, THOP1, WHRN, FYCO1, STPG4, NICOL1, CDK2AP1, SLC29A3, DUSP18, FBXO16, HAUS7, SUFU, AMY2B, PACS2, MSMP, ZFP3, ALPK2, MSH4, PKIB, APOA1, CCHCR1, CYBA, UBE2J2, GATD1, ACOT2, PRADC1, ZNF713, TNFRSF1B, MIS18A, CDPF1, GRK4, SPATA2L, G6PC3, SLC39A14, RIMKLB, PLD3, RPS10-NUDT3, CIB1, SLC41A2, SLC35B4, NBPF19, ATP5MK, ATXN1, ABHD6, TBC1D24, BUB1, PCYOX1, TLNRD1, COL9A3, TRAF2, LSM7, KLC2, HSD17B13, NAT10, SNTA1, BRD8, CSE1L, ZNF699, ZNF782, TMEM259, TMEM218, EDN1, ZNF223, CFAP20DC, CHRM5, SLC39A7, MYO1C, LCN10, ZNF256, ZNF599, ZNF548, ZNF789, GINS4, GGCX, ERMAP, ITGAV, NHEJ1, ZNF589, CCDC154, DHRS3, TSHZ2, MED31, CAPN10, RNF215, ASAP1, ZNF879, PSMD10, XKR9, DCAF15, HIKESHI, ESR1, TCEAL4, LETM2, EFHD2, SCN2A, INPP5E, EMC9, ZNF443, EGR3, HDDC3, PPP1R9A, MTCL2, EMC8, ZNF888, DNASE1L3, ACAA1, FANCL, GZMK, SYBU, RIPK3, SYTL1, TSPAN17, TMEM178A, ARL11, BPNT1, PROSER3, PTAFR, SNX20, NINJ2, FCRLB, MUTYH, TMEM268, FBXL13, CORO2A, GPR157, IL1RAP, POLH, LDB1, PXMP4, HEBP2, C6orf52, BTNL9, DOK1, PPP1R3F, RPS4Y1, ZNF667, IFITM1, NDUFB7, PARP10, ZNF691, HDX, PLXNC1, ARL6IP4, TTL, NDUFAF1, SLFN11, GNAQ, YJEFN3, LRRC23, KATNIP, FHL1, SESN1, TRAPPC5, ZNF844, HERC5, REXO1, SIGLEC5, NQO2, BICRA, ULK2, TGFB2, ACAA2, HLTF, SCN3A, TMEM63C, GNA11, QNG1, RSPH3, DHX33, IFT122, INTS1, PRPSAP1, NHSL2, TRAM2, DNAJC17, NUP62CL, MAP7D2, FOXP4, PHOSPHO2, KAZN, UQCC3, E2F4, HK2, CPT1A, PCCA, TLR7, MCOLN1, MORN2, POLR2J2, CR1, SUN2, KRT18, REX1BD, MLH3, TASL, ARHGDIA, INO80E, TNFRSF18, C1orf21, IFIT2, ZNF621, RPAP1, FAM229A, ZFYVE1, BMERB1, SGSM2, ZNF555, CRYM, PTCH1, LRRIQ3, GALNT12, ZBTB22, PM20D1, JUP, TUBB3, SCRN1, IRF5, PWP2, GCHFR, HMMR, TNNI3K, MAP3K6, CD320, SLFN13, ZBTB7A, CDC14B, H4C4, TSNAXIP1, CPT1B, THNSL1, STARD3, DPH6, RAB37, PKP4, CCL4, FKBP5, ESS2, E4F1, DIPK1B, CDC34, CEACAM1, TMEM232, TSEN54, C10orf95, TRPC1, TMEM163, BUD31, DERL3, ZCCHC14, TLR10, LYPLA2, NLE1, JADE3, LRR1, HDHD5, IL13RA1, FAM234B, CNOT6, SPATA13, CARD6, AGPAT3, F11R, AIFM2, ZFP37, RAB31, ADD2, TPGS1, TKFC, SIRT4, H2AC15, SLC22A15, ANO9, OVCH1, PLCB1, SPDYA, INPPL1, XRCC3, MT1F, FAM89A, SART1, UGDH, TK2, DYRK1B, CLK3, TACR1, LGALS3, USP44, GPR135, KBTBD6, ECHDC2, MCRIP2, RFX1, GALNTL6, NANS, GCNA, EGR1, MRPL30, CCDC157, MDFIC, PPIL1, NFS1, DNM3, SLC39A8, STS, CISD1, DUSP5, TIGD2, ISG15, FAAP20, SENP8, TPH1, SLC26A11, IMPA2, ENDOG, UBXN6, OVOL2, CD9, CD274, FILIP1L, ZNF497, HPGD, TMEM160, STARD3NL, EPHA4, NOAZFP, ABHD17A, MRPL49, WDR81, IFT52, DENND10, DPH1, CTSK, SFXN4, ZNF8, PLEC, TBC1D10B, TRAF7, CSTF2T, RARA, PIEZO1, IL15, CYRIA, PYCR3, CTSW, MICU3, PNPLA6, USP9Y, PCED1A, DAG1, DNM1, PODXL2, ACSS2, CAMSAP1, SLC38A10, WNT5B, MIF, SLC2A5, ACTMAP, UBQLN4, TP53I13, GATD3, EFNA4, CBY1, PNPO, GHDC, DOHH, INPP5F, GRAMD1C, QDPR, CBX7, ST7L, STEAP1B, CHCHD4, CCDC152, ARRDC1, GNAL, SYNJ1, GGH, SLC7A5, JMJD6, GBP5, APBA3, PCP2, SNX24, ZNF592, HSPA12A, NBPF14, GDPD3, MAP2, CLEC11A, RDH5, PCBD1, TEDC1, ZNF396, RNF26, ZNF862, PCNT, NDUFAF5, BCAT1, FAM24B, TMEM223, CTSA, TUBGCP5, PNPLA2, CATSPER2, PAK4, SBNO2, AHCYL1, PQBP1, MYL2, COPE, GZMH, TUT1, ABCA3, FSTL4, LATS2, SRM, EBLN2, METRN, ZNF543, TRIM11, FBXW9, CDHR3, PCGF1, LRRC8A, LCP2, RPS6KB2, RELL2, NBEAL2, RELL1, VPS9D1, DTD2, KIAA0825, CSTB, ITIH4, PRMT7, EPB41L4A, ZC3H10, CHST14, ZNF30, RFWD3, HSPA14, HRK, AMER1, SLC33A1, FBXO31, MORC4, GPD1L, TSPAN10, DFFB, TIAM2, TMEM35B, NME9, ZNF420, ZNF804A, CBX4, SPEF2, FMNL2, RFXANK, TMEM229B, HCST, RAD51, FCGBP, FUOM, SEPTIN1, SWI5, ST8SIA4, PPM1N, GCH1, TOX, PCBP3, FKBP2, BACE2, NT5E, GPX4, GSTA4, SIGLEC6, GPAT4, NTHL1, RAB11FIP4, TRAPPC4, PTDSS2, ZBTB39, CLN3, TTC28, TGIF1, BMI1, TPRA1, B4GALT4, NRGN, AVEN, TECR, GATC, TBC1D4, TRAPPC12, BLVRA, SCN4A, FECH, TTI2, ELK1, CCT6B, MLST8, MYH10, TMEM102, SCML1, GAB2, EDC3, ADCK2, HEMK2, SLC16A11, SERAC1, DMD, NUP188, PM20D2, GINS3, ANK3, PIGV, HLA-DQA2, SPIN4, TEPSIN, CAPN14, ADPRH, SCLY, PDP2, MS4A6E, MPP1, SPATA21, FBRSL1, SPDYE1, MLLT11, TIMP3, NUDT9, CAPS, STAT4, TTC39B, ZNF229, AKAP19, RNF166, SREBF1, CCDC106, ANKS6, ZNF69, KIF22, IVD, PFKP, H4C16, SMYD4, CELF4, NME4, HBB, TBL2, THAP7, ZNF436, PNPLA4, TMEM254, PLD5, SPINK2, TRIM2, SLC15A4, FASTKD3, PASK, RSAD2, RAB33A, C1QTNF6, PRTFDC1, FKBP7, PEBP4, ANKRD33B, TMX2, ATP13A1, HPF1, NUDT13, NDUFA11, TCEANC, CCNE2, HEBP1, STIL, LMO7, SFT2D3, TCEANC2, EOGT, PIGZ, PEX6, SRF, B3GNT2, FLYWCH2, UGCG, DUSP16, SNX15, CNTROB, THEMIS, FKBP8, BRD3, FAAP24, LLGL2, MATN1, SLC27A3, SYP, CHST2, OGFRL1, FBXL8, SLC3A1, UCP3, ASPSCR1, NCOR2, C1RL, RAB3A, ZCWPW2, ALG1L2, CATSPERB, PIGW, RAP2A, H1-0, IL12A, PIGL, ZFY, ZNF467, NOMO2, ZNF345, UBOX5, ARHGAP11B, HMGN5, RASSF7, ZNF20, MTRES1, CLEC4C, PRKACA, ZNF772, FRAS1, RNF121, ZNF354C, H2AC25, PKD1, PIGX, CIPC, LIN7B, ZNF181, PSMC3IP, TMEM117, NSUN7, LEF1, ATG101, ZNF446, GOLGA6L9, KMT5C, ZFYVE28, CFAP54, ANKRD52, TNFSF8, TNK1, TLE3, PCID2, SHF, MZT2B, SLC25A1, PTTG1, IFTAP, DYNC2H1, CPOX, CCDC9, SSNA1, PPP6R1, CPM, OGFOD3, IL32, ARHGAP27, SLC67A2, DPP7, CLNK, B4GALT3, TOR2A, CPD, ASNS, CTTNBP2NL, GTF2IRD2B, SDF2L1, PTPDC1, LRRC42, ABHD8, BCL6, HABP4, DNAJB2, MYO1D, RNF32, PFN2, PIAS3, SPAG16, TMUB1, MARS2, NAP1L5, LAMA5, ANAPC2, ACP5, AHDC1, P2RY11, TMEM161A, SLC25A29, TNFSF10, SNAPIN, CNR1, MTA1, PCNA, TSLIG3A, ARL6, PKHD1L1, RAB13, OXNAD1, RALGDS, COMTD1, MXI1, VAMP1, HOPX, NADSYN1, FAM53A, SHPK, TAF1C, BRD3OS, GPR176, FAM219B, COLQ, MAF1, ABCC4, PLPP7, MOCS3, CSNK1E, USP18, PIGG, CYB5B, H2BC18, FEM1A, CLIP4, SLC12A7, ZNF70, CARM1, SH3GLB2, URB1, RXRB, JOSD2, NIPAL3, ZBTB2, HSPA2, ZNF324B, CDIP1, CATSPERT, BRCA1, FAM149B1, RPH3AL, TMEM250, SNUPN, PBX2, BBLN, PSPN, TMPRSS15, AIP, LRIF1, UBALD2, GAA, PGAP1, ATP5F1D, MIB2, YAE1, GUK1, YJU2, PER3, MAP3K20, NT5C, CFAP161, TAF6L, ZNF417, MLLT1, DCLK2, GK5, ULK1, MEGF8, RASL11A, SLC68A1, LIMK1, LSMEM1, SENP3, SOAT1, FEZ1, C1GALT1C1, NUDT15, C11orf98, EXOC3, ZDHHC16, PANX1, INIP, IFIT3, TRMU, CCDC102B, ANXA1, PPP1CA, SERPINF1, PEMT, ELAC2, P2RX7, SLC9C1, EHD3, ERMARD, C19orf73, N4BP3, WIPI1, PAOX, PHACTR2, ITGB7, LRRC39, RBM44, RPGR, CTBP1, PTGIR, LY6E, RDH11, ADCK5, ABHD11, NDUFS7, MEST, AMMECR1L, LAX1, BTBD2, GLDC, WNK3, FBP1, GRAP, TP63, CCDC124, PDE1B, RHPN2, NTNG1, TBC1D31, GCSAM, HSD17B12, RAP1GAP2, RTP4, SRGAP2C, AMDHD2, ZFPM1, ZNF831, SLC60A1, ARRB1, CCNF, LIMS2, DMXL2, CTU1, NUDT12, EFHC1, RWDD2A, PPIL6, FRRS1, TSNARE1, H1-10, POLR2I, IL18R1, FOSL1, DNAH11, PLD2, KLHL23, TYMP, CD59, ASB14, ETV5, INAFM1, ATG2A, FSIP2, LRRC14, BSG, ZFTRAF1, DNAAF10, CIP2A, SIRAL2, TSPAN32, IFT56, STPG1, EDDM13, WNT2B, CCDC120, FZR1, DONSON, MRPL2, C2orf69, PLAAT3, MTLN, MED9, TMPO, ZNF813, XXYLT1, CPNE8, LXN, ALAS1, IDO2, CFAP251, ACRBP, PLOD3, SPATC1L, PGAP3, CIAO3, RIPOR3, PYGM, TMTC3, FAAH2, MAP2K7, GADD45G, NETO2, C1orf115, RPL39L, LSR, RAMP1, ARFGAP1, ARMC9, RNFT2, DDAH1, ZNF222, U2AF1, PIGS, GLB1, PDE5A, SS18, POLD2, STK35, CD96, FYB1, MINDY2, ZBTB32, METRNL, TMTC2, ZNF530, ANKRD16, HIP1, FCRL3, ARHGAP18, NPIPB15, ZNF440, ESRRA, PLB1, EMP3, TLR2, ELAC1, MAPRE3, TBC1D12, NAV1, L2HGDH, SEC11C, TCL1B, METTL26, NAIF1, LMAN2L, NAV2, STARD4, TFCP2, BHLHE40, ROR1, KHDRBS3, MYL5, ZNF532, SLC39A3, TTC8, NKIRAS1, FEN1, TARS1, RASGEF1A, NAPEPLD, GFOD2, POMZP3, MAK, ATP2B4, SSPN, FANCA, TAF9B, SMIM29, GINS2, SMAGP, SOX12, ELMO3, MAP7D1, RCCD1, DOK7, GTPBP6, THEM4, BDH1, CST3, CDRT4, DIP2C, PKN1, LTBP3, IL2RA, ILK, KLHDC7B, B3GAT2, KIF21B, CACTIN, ERO1A, FRMPD3, CAMTA2, PRMT6, CXCL16, HEATR5A, BTBD3, ITGA6, N4BP2, MNDA, ENG, TFDP1, EGLN3, C11orf71, NCF1, BBS7, MEF2B, NME1, GPRIN3, C1orf198, HOXB2, DXO, NCF2, STAT5A, SLC10A1, WDR91, DGKZ, MRPS34, ARFIP2, SNX30, IRAK1, SLA2, RASGRF2, ORMDL2, IL40, APLF, KNSTRN, DNASE2, ZNF316, MYBL2, NME6, SLFN5, TAFA2, PHLDB2, MAD1L1, NUDT19, ZNF707, EIF1AY, KCNG2, DHX16, RGS1, RAB11FIP3, HYOU1, CLIP2, C2, ENTPD6, ABCD4, ZACN, SBF1, RNASE2, SOX5, MANEA, CNTNAP2, SRD5A3, AEBP1, CAPN1, TRIM52, INTS9, NOXRED1, BLOC1S3, NTNG2, TMEM60, ZMYM3, ZNF727, SAMSN1, ERMP1, ZNF579, TRIM58, FBXO25, KCNC3, B3GALT9, NEMP1, CHRNE, ACCS, HOMER2, WDR64, FLAD1, KIF21A, WARS1, ZNF226, ADNP2, FBXO41, VPS37C, CLCN7, STAG3, HMBS, RPL18A, CHKB, LPCAT2, AACS, HCK, MMP17, EPPK1, ADORA2A, PIAS4, SLC6A6, POLR3H, SNTB1, NAPRT, PADI4, PPP1R12C, SOCS5, GRB14, NPM3, CD151, THRB, ZNF783, CCR7, ZNF343, GUCY1A1, BNIP1, ZNF200, SCAND1, PACSIN2, ATF5, PARD6B, TET1, ZKSCAN4, EXTL3, NIBAN1, PRR12, CIDEB, SIPA1, TP53I11, CAMKK1, AKIP1, ZNF514, STK33, LIME1, ARID5A, ZMYND19, CCDC34, PLCG1, CLDN12, MAP10, UTS2, WDR18, CFAP410, TM7SF2, HAUS3, B9D1, MTERF1, POLR2E, QSOX1, TYW2, SGTA, GGPS1, FAM50B, ITM2A, PIPOX, UBALD1, IGSF6, MYPOP, LACC1, CHMP4C, MADCAM1, SLCO5A1, DTX1, IER5L, PTPMT1, PGPEP1, RENBP, TBC1D19, PYROXD2, NAT1, GSDME, MKKS, PLA2G6, ABCD1, DPP9, CCL4L2, TAS2R14, ZNF771, PRKCI, UPP1, MRM2, ANKRD40, BTG2, CD70, LMBRD2, MS4A14, SHROOM3, SPATA7, TRIM62, ACTR3B, TNFSF4, GNPDA1, FASTKD1, ADGRE3, LYPD6B, ALDH2, CCDC57, FDXACB1, BNIP3, PPP1R14A, BCL7C, CCNJ, ATG4A, MACROD1, BAHD1, RAB29, SPRY2, CCND1, CSNK1G2, CENPS, LIMD2, RGS9, TLR1, TCF7, AKAP3, CHAF1A, CPQ, SF3A2, KLF11, TDRKH, PNP, IL9R, TMEM94, UNC93B1, ZNF684, SPHK2, LGMN, CD3E, ADAMDEC1, SPACA9, SCRN2, PRR7, ZSCAN22, SHOC1, WWTR1, ANKDD1B, TMEM234, LILRA5, ESR2, PHF19, EML2, KHK, TRMT2A, CLHC1, ANKS1A, MEX3C, AP1B1, GBP2, SAMD1, CAPN3, H2AC20, ZNF883, CILK1, ZNF577, SLC16A1, BMPR1A, TBK1, FBXL12, CLP1, ARHGEF35, DCPH1, MTG2, HSDL1, MAMLD1, MCM6, RMI2, NTAQ1, SPI1, ZNF282, DDX47, ZSCAN32, GK, MPG, MCRIP1, CD80, NMRK1, SRGAP3, POFUT1, FAM110A, FAM167A, ZSWIM3, SNX4, FAN1, INPP1, UTY, SHC3, RBM11, SDK2, SPINT1, SIRPB1, ZNF671, GPSM2, CCL5, FMN1, LIMA1, PPIP5K1, CC2D2B, ANTKMT, BAD, TRERF1, LMO4, EME2, KDM5D, IFT46, NEIL2, AP2S1, MAD2L2, ZNF253, CCDC62, ACY1, CDC25B, CDK5R1, ZNF333, TMEM14A, ARL2BP, NET1, DTX2, AEN, RASA4, CHCHD5, SIGIRR, ENOSF1, CCN2, ZNF616, LPAR6, SRR, ZNF628, ZC3H12A, LEPR, ARL4D, LRCH4, ARHGAP31, SDHAF4, NAA40, HTRA4, GALK1, CCDC86, ZIK1, MUS81, NUDT8, CIMAP1B, IRAK3, FAM161B, ZNF703, FKBP15, PABIR1, UBXN11, BRAT1, CACNA1F, RPL28, GBP4, POR, ALKBH7, VPS51, TANGO2, HK1, HECW2, EDC4, NPIPB11, FAM156A, EBI3, ZNF546, CENPF, MICALL1, RABAC1, PGM1, NSMF, ELF4, GTF2H4, PPM1M, DNAJC5, ADAM23, SLC19A2, MYO15B, EHMT2, PARM1, APCDD1, SH2D4A, STX3, INKA1, CPEB3, MDGA1, NMT2, HBEGF, SGCA, DNASE1, NR6A1, MED18, SESN2, CCL3, GYPE, TAF5, CERS2, ATAD3A, CSGALNACT1, THOC6, AFMID, HGF, SAMD10, ARMH4, ZGPAT, ZFP41, CABYR, CACNB2, MAPK10, EXD2, SLC37A2, KLRK1, RAB43, C12orf57, RAD51AP1, ZNF177, FBXL6, TRAT1, GCSH, CENPW, RNF126, ZNF595, PDE6B, LCN8, ZBTB34, BAIAP2L1, FBXL15, PDK2, MCF2L, CYTH2, MRPL23, POFUT2, GIMAP5, GPC4, UBL4A, DLST, MICOS13, ACSM1, ZNF280B, CEP72, ATP6V1E2
Column: trd-2026-0085-Supplementary-Table-S1.xlsx-Naive_B_cells-gene

Paper: PMC13646834 (part 1 of 4)
